Paper: PMC11133736
Gene lists read by software from the paper's tables and supplementary files (Rummagene). Names were converted to human gene symbols, whatever the organism studied; row order is not kept.

Column: Table_1.pdf-0-Unnamed_0
Genes (10): ASAH1, CDKN1A, DNAJB11, FASN, GCLC, HMOX1, HYOU1, ICAM1, KRT8, NQO1

Column: Table_1.pdf-1-PSME3
Genes (5): ACTB, CEMIP2, SCD, SERPINE1, TXNRD1

Column: Table_1.pdf-26-Unnamed_0
Genes (12): ASAH1, CCNG1, DNAJB11, FASN, HYOU1, ICAM1, KRT8, LGR5, PYGL, SCD, SERPINA3, SERPINE1

Column: Table_1.pdf-38-Unnamed_0
Genes (11): ABCB1, ABCC2, ALDOA, DNAJB11, GCLC, ICAM1, KRT8, LGR5, SCD, SERPINE1, SLC2A3

Column: Table_1.pdf-43-Unnamed_0
Genes (9): ABCB1, ABCB11, ABCB4, ABCC2, ABCC3, ALDOA, APEX1, ASAH1, ATP8B1

Column: Table_1.pdf-44-Unnamed_0
Genes (11): AVPR1A, BHMT, BTG2, CA3, CASP3, CCNG1, CD36, CD68, CDC14B, CDKN1A, COL4A1

Column: Table_1.pdf-45-Unnamed_0
Genes (12): CRYL1, CXCL12, CYP1A2, DDIT4L, DDX39A, DNAJB1, DNAJC3, EMC9, FABP1, FADS1, FASN, FMO1

Column: Table_1.pdf-46-Unnamed_0
Genes (12): GADD45A, GCLC, GSR, HAO2, HMOX1, HPN, HYOU1, ICAM1, IGFALS, IL6ST, IPO4, TIMM10

Column: Table_1.pdf-47-Unnamed_0
Genes (11): KRT18, KRT8, L2HGDH, LGR5, LPL, LSS, MAOB, MAP3K6, MBL2, MCM10, MLXIPL

Column: Table_1.pdf-48-Unnamed_0
Genes (10): NQO1, NUS1, OSMR, PDYN, PPARA, PSME3, PYGL, RB1, RDX, SLC51A

Column: Table_1.pdf-50-Unnamed_0
Genes (10): ACTB, B2M, CEMIP2, GAPDH, HPRT1, RPLP0, THRSP, TXNRD1, WIPI1, YRDC
